Paper: PMC8054637
Gene lists read by software from the paper's tables and supplementary files (Rummagene). Names were converted to human gene symbols, whatever the organism studied; row order is not kept.

Column: ijmm-47-06-04937.nxml--ID
Caption: heat map was generated (Fig. 6A). Detailed information is included in Tables I and **II**  Significantly downregulated mRNAs following the overexpression of IRF1 according to RNA sequencingCYR61CTGFSLC2A3GPRC5AC1orf116TINAGL1AMOTL2KRT4ANKRD1AJUBACLIC5SAMD4ATAF13ZNF566CITED2EMP1GALNT3PAQR3ZNF540GRHL3
Genes (20): CCN1 TAF13 SAMD4A PAQR3 ZNF540 GPRC5A C1orf116 KRT4 EMP1 SLC2A3 CITED2 TINAGL1 CCN2 GALNT3 AJUBA ZNF566 GRHL3 ANKRD1 CLIC5 AMOTL2
